Paper: PMC7498686
Source: Rummagene, which extracts columns of genes from supplementary tables. Genes are given as human symbols even where the study used another organism, and not in the table's order.

Column: mSystems.00724-20-st004.docx-0-Genes
Genes (11): USP18, EPHB2, MXD1, SLC16A14, MPO, MYBL2, CACNA1E, NAMPT, CUL3, E2F2, CHAC1

Column: mSystems.00724-20-st003.docx-0-Genes
Genes (77): ASPH, UBE2O, CAV1, GPT2, ANK1, ACHE, THRB, KLHL14, SLC16A14, WFS1, EPHB2, CBLB, SCML1, ERG, TENT5C, RAPGEF5, PMEPA1, CUL3, PID1, COL9A3, YPEL3, RUNDC3A, COL1A2, KCNN3, MRC2, DERL3, BCL2L1, FHDC1, FNDC3B, CACNA1E, USP18, TMCC2, SRGAP1, XBP1, MCAM, OLFM4, CHAC1, MYBL2, NAALADL2, MXD1, ST6GALNAC3, FAM107B, ZNF215, HBEGF, EGR1, CCNF, SLC6A9, GLDC, IRF4, NAMPT, DCC, COL1A1, RANBP10, KANK2, ANKRD45, CCL8, MXI1, SDC1, RBM38, CREB5, MPO, SLC2A1, TRPS1, PTGS2, CGN, APCDD1, SLC1A4, ALPL, FAM171A1, SMAD6, TCF3, E2F2, JUP, ADRA2B, TRAM2, BCL7A, DPYD
